Paper: PMC7718876
Source: Rummagene, which extracts columns of genes from supplementary tables. Genes are given as human symbols even where the study used another organism, and not in the table's order.

Column: 41389_2020_287_MOESM7_ESM.doc-0-Protein_name
Caption: but not in other RTKs such as HER2, IGF1R, VEGFR2 and so on (Table **S6**)  Table S6
Genes (9): EGFR, ERBB2, FGFR1, IGF1R, KDR, KIT, MET, NTRK2, PDGFRB

Column: 41389_2020_287_MOESM6_ESM.doc-0-Protein_name
Caption: selected from Huh-7 cells with either UCK2WT or UCK2D62A overexpression (Fig. 4A and Table **S5**)  Table S5
Genes (15): AKT1, BAD, BRCA1, ELK1, JAK2, JUN, JUNB, KRT18, MAPK6, MYC, NFKBIA, PDPK1, RELA, STAT6, YWHAZ
